Paper: PMC9876967
Gene lists read by software from the paper's tables and supplementary files (Rummagene). Names were converted to human gene symbols, whatever the organism studied; row order is not kept.

Column: main.nxml--Gene
Caption: non-responders, we identified 19 genes (P < 0.01 and a fold change of >1.5; **Table 2**)  Genes with altered expression in non-responders of participant set 1 compared with those in responders based on RNA-SeqLog FCOAS3ISG15RSAD2HERC5IFIT1SIGLEC1IFI6GYPEIFI44IFI44LIFIT3LRRC2EPHX1RAP1GAPRPS26OASLACCSMGC70870SLC14A1
Genes (18): ACCS, EPHX1, GYPE, HERC5, IFI44, IFI44L, IFI6, IFIT1, IFIT3, ISG15, LRRC2, OAS3, OASL, RAP1GAP, RPS26, RSAD2, SIGLEC1, SLC14A1

Column: mmc6.xlsx-Table_S4-Unnamed_1
Caption: Multimedia component 6
Genes (9): HERC5, IFI44, IFI44L, IFI6, IFIT1, IFIT3, ISG15, OAS3, RSAD2

Column: mmc7.xlsx-Table_S5-Unnamed_1
Caption: Multimedia component 7
Genes (8): HERC5, IFI44, IFI44L, IFI6, IFIT1, IFIT3, ISG15, RSAD2

Column: mmc4.xlsx-Table_S2-Unnamed_1; mmc5.xlsx-Table_S3-Unnamed_1
Caption: Multimedia component 4
Genes (10): B2M, HERC5, IFI44, IFI44L, IFI6, IFIT1, IFIT3, ISG15, OAS3, RSAD2

Column: mmc8.xlsx-Table_S6-Unnamed_1
Caption: Multimedia component 8
Genes (74): ADTRP, AGMAT, AGRN, CACNG6, CACNG8, CCL3L1, CEBPE, CMPK2, COL4A4, CTSG, CYP27A1, DACT1, DDX60, EIF2AK2, EPSTI1, FCRL5, GPR15, HERC5, HERC6, HPCAL4, IFI27, IFI44, IFI44L, IFI6, IFIH1, IFIT1, IFIT2, IFIT3, IFIT5, IL12RB2, INAFM2, KANK1, KDM5D, KIR2DL3, L2HGDH, LAPTM4B, LIAT1, LILRA5, LRRN3, MCF2L2, NDST1, OAS3, PADI4, PAWR, PIGW, PLOD1, PNPT1, PRKCA, PTGES, RAB36, RASSF6, RGMB, RIC3, RIGI, RNF144A, RNF182, RPS4Y1, RSAD2, SAMD9L, SCX, SIGLEC7, SNAPC1, SULF2, TGIF2-RAB5IF, THNSL1, TMEM200B, TMEM92, TPPP3, TRIM22, UGT8, USP18, USP9Y, ZCCHC2, ZNF670
